Paper: PMC3101218
Source: Rummagene, which extracts columns of genes from supplementary tables. Genes are given as human symbols even where the study used another organism, and not in the table's order.

Column: pone.0020057.s005.xlsx-STable_1-Unnamed_2
Caption: proliferation [26] and/or protein phosphorylation [27], [28], as well as 670 randomly selected clones (**Table S1**)  Primary screen analysis. (XLSX)  Click here for additional data file
Genes (1622): FOXC2, REXO2, ACYP1, TRIB2, CEP20, SEC24C, BTLA, RNF146, SP2, ACVR1B, TMEM132B, MOSMO, TNFRSF1A, PTPRO, PKN2, TTC14, NEK2, BCKDK, PCED1A, PDIA2, RAB23, EGLN3, FES, TIE1, NT5DC1, CD68, RHEB, PKIG, COPB2, KRTAP19-1, LASP1, NDFIP1, DDX43, OTOP1, MCM5, MEX3D, CASP3, TXNRD1, ACVR1C, RNF126, C16orf86, SLC25A13, GRK5, CFD, CDKN1B, REST, UBE2D3, STK25, ZNF592, GPR6, NPC1L1, PPP6C, UBE2F, BUB1B, GSE1, DEPDC1B, SOX6, SLC22A14, EZH2, DAOA, RRM1, RIPPLY1, CIMIP2A, GPR35, CALM2, TIAM1, HSPA4, SRC, CTSS, IFITM3, RNGTT, KIF2C, DDX5, DKK1, PLK2, NLRP2, GHSR, MPIG6B, PRKAA2, EIF2AK1, H2BC26, HIPK4, PTH1R, PCCB, ATP7B, CASP2, FIP1L1, TRIM49, DDIT4, F2R, RAB40A, H2AC7, CDC45, WNT9A, PRKCI, RFC4, COL6A1, EPHB2, ZIK1, CSNK1G1, COPS2, DUSP19, ATP6V1E1, STC1, FRS2, C3orf62, CDKN2C, RNF213, B4GALT5, MRPL53, VEGFB, ST6GAL1, CCND1, CIMAP1A, IL20RA, TACSTD2, UBXN11, ZNF281, RFXANK, HPGD, SH3GL2, EPB41, LXN, MIA2, METTL21C, DR1, PCLAF, PDK3, MAP2K5, ATP1B4, CACNA2D1, UBE2C, PACSIN1, WWP2, SDHD, GHRH, TICAM2, BRD8, PCK2, CLC, PRKACB, GRN, AOX1, PLCXD1, SUCLG2, TTLL9, IGF1R, ZNF621, HLA-DRA, GRPEL1, RWDD3, USPL1, PTK2B, HMGB3, PRKAA1, PHF23, SF1, RXFP3, CTCF, DEFB106B, LSM2, POU5F1, HSPD1, ATXN7L3, TEF, BRD2, ODF2, BUB3, TMEM182, HECTD3, COQ6, CYTH3, INTS7, GATA1, ADH4, NSDHL, SRPK1, CLK2, LILRB4, MAJIN, SERPINB3, DHFR, STK4, DNAJB9, HPF1, CCND2, IDO1, SNRPF, MCM2, PAK6, TAC4, CENPA, AP4B1, PANK2, CEBPG, PTPN1, CBLL2, GLI1, MAPK7, CNFN, HTR5A, LSM11, CAV3, ANTXR2, ZBTB7A, IER2, FBH1, CD44, FRMD6, PDK4, NFE2L2, CFLAR, MOS, CDC27, TESK1, SCARB2, CNTROB, STK32C, SCN3B, EXPH5, LY6G6D, PITPNB, LRRC8B, ERH, SLC25A14, SYK, LYPD1, ZNF570, NKAIN1, HMGCR, STK24, URB2, ZNF585A, ADCK2, HACD2, HOXD10, GUCY1A1, CD33, GATA2, PLK4, UCN, DGKE, BMPR1A, CPT1A, PAK5, NUCKS1, PRKCD, TRA2A, TRIM37, CDC42SE2, MAT2A, CSGALNACT1, S100A11, CNIH4, FOXR1, GAPDH, GTSE1, DPYSL3, LHPP, NPM1, CHAF1B, MICAL2, STK33, RCAN1, SAP30BP, CRYBA1, SPINT2, EXO1, H4C7, RGS9, SPRED2, FASTK, HSPB8, PGK1, LIG4, ABL1, GRAMD4, LRP12, ZFAND5, PPM1B, SF3A3, DUSP12, SLC25A37, TSSK6, PATE1, ARF6, PSRC1, PPP2CB, NTRK3, STK17B, CHRNA9, ILF2, ZC3HC1, IL13, OPN3, HERC3, PRPF4, PLIN3, TYRO3, IFIT2, ATF4, TUBA4A, CLEC12A, E2F2, SLC25A31, SCYL1, RPL9, IBTK, BAIAP2, IL1R2, PTPRN, PIGF, FOXM1, AKIRIN2, BOLL, DSCC1, TKT, DSTYK, ANTXR1, GNA13, CDK13, ASPHD2, ZMYND19, TEKT5, TMEM62, RGSL1, TFF3, DNAJB6, DIAPH2, R3HDM2, HOMEZ, MAP3K3, NUDCD2, FADD, VPS29, SNX18, CLIC4, PPP2R2C, PTPN6, AQP12B, CST11, UBA6, ENTR1, MLLT6, AOAH, COQ8A, MAP2K3, CASP5, GNPDA1, RASA1, C21orf58, NUDT4, OR10W1, DKC1, PIM2, PDE7A, TATDN3, LBR, CCDC102B, SLC35D2, HACD1, ENTPD5, MAP4K5, PTPN5, ZWINT, DBR1, PXK, NPL, ADCK5, RIPK2, SPINK4, MBD4, PIN1, SLC31A2, STAG2, BLOC1S5, TYROBP, PHACTR3, ERBB3, SNRPC, ZNF346, CDCA3, PDCD6, ARAF, PPP1R1A, MEF2B, DKK4, COQ8B, MORN4, EPHA7, RBMS1, ZNF827, GAS2L3, NCOA5, C4BPB, ALKBH1, CDC40, EMCN, SLAMF1, ITGB2, GABARAP, KCNN2, BIRC5, GNS, SCAMP5, TBC1D13, BUB1, RPL27, NOP56, CDK3, TLE5, DUSP18, LY6E, ZNF217, MRPS18B, PAK2, RAB9A, MSN, SGO2, DAB2, TMEM130, RBMS3, EPHB4, EXOC2, POFUT4, SERPINC1, COL8A1, EIF4EBP2, DPM3, PRKAG1, ARSJ, RIT1, NDRG1, SNRPN, NAP1L3, RBP1, TUBB, TMEM117, SLC29A1, CCNG2, PLA2G1B, C8orf74, TYK2, HNRNPA3, SLC38A2, NUP37, RICTOR, PTPN9, SNRNP27, ANKRD27, CLK3, SGK3, PTPN11, TP73, CLN6, H2BC21, MAPK12, POGLUT2, DNAJA1, DUSP14, PKNOX1, OR2C1, C17orf67, ZAP70, FANCG, CLIP1, BTNL9, TLDC2, MAP2K6, LMAN2, RSRP1, KRTAP2-4, DIPK1B, PYCR1, FEN1, CAT, KRT19, YY1, DNM3, SLC24A5, SH3BGRL, TMEM134, NRG1, CDK2, MAP3K7, TLE3, MED31, NOLC1, RPL23, DUSP7, MPHOSPH9, EFHC1, TIMM8A, RPA2, PTPN23, C1QTNF3, NR3C1, TESK2, RAB3A, DEFB134, MYT1, GAD2, CDK18, MND1, DUSP3, BBS2, SERPINB11, SGK1, SLC24A1, SRRM1, FLNA, TLCD4, DCAF7, CKAP2, IGF2, SHC1, SMPDL3A, IGFL2, CAPG, C5, PPP1R12C, LY6K, YES1, LBH, CDK17, STK32B, TK1, THAP12, ACVR1, XPO6, ADGRB3, HTR3D, CORT, PRKCG, NEDD8, ITGB3BP, RAF1, GLI3, CDCA8, HNRNPF, DZIP3, CDC34, NCS1, RUVBL2, BAK1, POU4F3, CUL4A, FBXL17, PPT2, OXSR1, SLC1A5, SCYL3, SYNC, CBLL1, GMNN, SLC10A7, MRPL58, APH1B, MTMR9, KLF6, CRELD1, KRTAP10-11, IL17B, HSD17B13, TASOR2, STMN1, ZFP36, SIRPA, RGS2, RET, NGF, GCKR, DOCK2, GON7, CCNF, JADE2, PPP1R2, CDKL3, VCL, P2RY10, PRC1, LGSN, NFIA, STK3, OSGIN2, TEX14, JPT1, EYA2, MRPL2, PPP1R18, CLEC4F, PTS, TSC22D1, MAPKAPK5, NEK11, TMCO4, HSPA2, SNUPN, JUP, KCTD11, XRCC6, SLC12A6, CAMKK1, TAT, MTMR8, DNAJB4, MATN4, POLR1A, TP53TG3, ACD, BRSK1, DGAT2, MAS1, SH3BGRL2, AFAP1, TPTE, VPS72, NME1, MMAB, VTA1, ZCCHC10, F10, ATP5F1C, MTCL1, SDCBP, CRK, TOMM34, CDC42EP4, GABPB2, STRADB, MAGEH1, SLC30A6, FYRD1, ACTN1, ADCY4, TMEM64, NUF2, MAP4K3, SKA3, TMPRSS11B, PSAT1, PPP4C, TAX1BP1, FERMT2, SETD2, IL6, HEXB, H2BC12, ABHD5, ACTB, IL1B, KRT77, MAPK10, MAST1, CSHL1, MYLK2, SMPD1, MGAT3, PLEKHG4, SPINK7, RANGAP1, PHKG2, KMT5A, SQSTM1, DCTN6, EDEM3, INSIG1, CENPU, PHF3, CPAP, CDC42, KRT6C, MBOAT2, TNF, AURKB, MFAP5, DPP8, PLK1, PAK1IP1, EGR1, CENPN, CHST5, APOA4, TGFBR2, TRHR, SRD5A1, HOXB5, UBA5, PAPSS2, NUCLEOLIN, TLK1, HIPK1, SH3BP5, PRDM7, CD79A, GINS2, CFAP74, GRK2, DDX17, TEDC1, SOD1, KCTD16, ZNF248, NLK, ADAMTS1, RPS6KL1, GHITM, SMC1B, PSTPIP2, VIRMA, CSNK1D, EPHA4, ERCC6, UBE2E3, C5AR1, NEK6, TSSK3, SSX3, CYP11A1, CDC42EP1, DBN1, CAMKV, ACVRL1, RFPL4B, SMTN, SMARCC1, EMP1, GNAL, RPS17, ALPL, GDF15, VARS2, RDH11, PSMC4, COX8C, GADD45A, CEP44, NAB1, FAM107A, MITF, UBQLN1, SFTPA2, UBR7, GSTM3, PDGFRA, SLC7A11, TLK2, CDK4, FARP1, CAP1, EEF2K, FOXRED1, CDK15, SNX17, ATOX1, MAPK13, ZNF593, LRIG2, ZSCAN5A, NXT2, STK32A, TRIB3, TSKU, AKT1, LRRTM3, STK38L, C2CD5, MAPK14, GNB1, NIPBL, IFNAR1, PDK2, RAD21, PLEKHN1, APEX2, RNPEPL1, SRPK2, PTPN22, RAD51AP1, STC2, MOB3A, ITGA2B, MBIP, AASDHPPT, GALNT16, RNF5, CWC15, BLOC1S2, TSSC4, NUTF2, EYA4, DSTN, MCL1, ADCK1, BMPR1B, BRIP1, GTPBP4, STYX, LYN, ELP3, CRIPT, ZFP2, CALD1, LARP1, ANLN, ATP6V1F, VN1R3, LRRK1, MPPE1, DUSP15, SPINK13, MAPK6, HMG20B, CAMK4, ATP6V1B2, RPS6KA4, CDC16, CNKSR2, PHOSPHO1, IFFO1, TES, HSP90AA1, HNRNPA2B1, MORF4L2, RAB11B, ZIC4, GNB3, CDK20, ZNF572, PDIK1L, FADS3, ABCF3, FYN, SLC6A12, SLBP, HCK, SYCN, PTPRH, WDR62, RTL9, APEX1, RHPN1, ARMC1, AAK1, PFKM, LCE2D, NAV1, RPS6KA5, PTPN18, GDNF, PLK3, ITGAX, SLC33A1, OAS3, RPL13A, ATP5MG, OPALIN, CAMK2D, RIOK1, IRAK1BP1, GGH, SDC1, GRAMD2B, KBTBD2, PMAIP1, GLB1, MIGA1, ARL6IP1, NT5E, PXT1, MTMR6, STK31, TYMS, ALKBH3, RRM2, CTNNA1, PPP3CA, PCNA, TREX1, SPANXN4, NDFIP2, HNRNPH2, OGT, POLR1F, TNP2, SOX14, TECTB, SMARCD1, ASGR1, H3C2, HMGB2, SAXO6, RUNX1T1, MKKS, MTMR14, SLC7A8, ODAD4, FOXB1, ENO3, PCBP2, NAV2, PTPN7, CLDN1, NUP35, GIP, H3C10, PTPRE, MARCKS, AGGF1, ZNF536, GSTT4, ZNF155, MAK, TTC17, BLID, PPM1G, TAB1, CSNK1A1L, ZNF652, NONO, RRP1, RGS22, MARK4, GALNT9, CHD2, NDUFS3, GCNT2, PYHIN1, IFI16, UXS1, RPS6KB1, BLK, LAMB1, NAT9, MRPL20, ATF3, AGPAT3, G6PC1, GON4L, TRIM7, OASL, APMAP, PIM1, FPR1, ORC1, PRIM1, H2BC5, UNC13B, RIF1, PDP1, PRDM10, UPP1, RPAIN, CNN2, PRKACG, ARHGAP19, RPGRIP1, DUSP22, WASHC4, H3C7, DMRT3, CWF19L1, SYNRG, POLE2, STK11, TBK1, DIAPH3, OSGIN1, MAPK15, WDR37, MYO19, KLHDC4, LATS1, CASR, RNASE4, SERP1, ERCC1, INTS2, PRR5, IL11, BMPR2, LHFPL4, CSNK2A2, FCER1A, CYB5R2, CXorf58, FRK, SSH3, ZNF331, NRBP1, CDC25A, PYM1, ADAM22, PPM1A, PDK1, HGF, TMEM69, PPP1CB, CIMIP5, ZBTB44, PEX11A, FBP2, TIMMDC1, EXOC8, IFNA6, MGARP, JAK3, LELP1, KRT81, TROAP, GDF5, PMS1, PGD, PITRM1, PPAN, TBCA, FLAD1, LAMC1, RPS6KA1, PTP4A2, KRTAP19-7, IDH1, ZNF423, LCE3C, NUP50, MAPKAPK3, OTULIN, MATK, DEFB104B, TMEM129, KLHDC9, UBE2T, GRK3, GSTT2, DNAJB1, DUSP10, CSF2, UBE3B, CANT1, CDK5, CKS2, UBXN2B, PARPBP, NID2, SPIRE1, AKT2, SLC2A13, PI15, C16orf54, PRAMEF5, SRSF10, HSPA13, CAMK1D, PTPRD, CKS1B, ASF1B, NAB2, CD1C, ELOVL7, NFIC, EPM2A, ZNF696, KIF11, MSRB1, ATM, UBAP1, TPSB2, CGB5, PKN1, FRZB, RBL1, GALNT3, TAL2, TGM2, STK38, KRT40, KPNA2, KRAS, CD48, CDADC1, PGRMC1, PDXK, CAPN3, SF3B4, CAMP, MEF2C, STAT1, DUSP16, CDX1, FAM110A, MRPS6, PLCL2, H2AB3, AXL, SINHCAF, EPHA10, CSF2RA, NMB, IL4, BCL7B, BIRC2, NUAK2, RPS6KA3, PRKAR1A, ST3GAL2, DUSP26, PDPK1, NSUN2, RAN, CNP, UQCRH, G2E3, DEFB121, SP100, MSH3, DUSP21, RNF32, AKR1D1, STK16, PDCD1LG2, PROK2, MAP3K14, CNDP2, USP6NL, EBF3, SPEG, IFNA10, PTPRB, HSPA1L, STRADA, MAPK9, SLC6A6, MAP2K7, CDKN1A, SPOP, ZNF285, RAB18, IFIT1, USP16, PLAUR, STXBP5, LMNA, POMK, AP3D1, EXOG, PPP2CA, TIMP2, NEK3, ANKRD10, ZKSCAN1, TDRD5, RNPC3, JUNB, PHTF2, TP53RK, NRGN, ID3, VANGL1, EIF4G3, FERD3L, ANXA4, TPD52L1, IFT56, HDAC1, FBXL15, NCAPH, USP44, TTBK2, CSNK1E, AKAP13, AHI1, PPM1K, FGA, PTPRS, PSEN1, GMFB, POGK, SULT1A2, RPE, NCKAP5L, FAM107B, ARHGAP29, SREK1IP1, DUSP23, GAL3ST3, SYNGR4, BMX, IMMT, H1-0, TSPAN14, CDCA5, ZNF454, RGS5, SSR3, TSNARE1, NF2, ENTREP3, CILK1, CDK16, TRIM26, AHCYL1, PTPRA, ZNG1A, CDKN3, PPP3CC, PTP4A1, ACP1, MTM1, NUSAP1, ZMYM1, IRAK1, KLF7, LRRC19, DYRK3, MAP4K2, WDR6, EIF2AK4, ANKRD45, TMEM218, RGS4, CCR1, TIGIT, HBEGF, TRIM32, FGF10, RBPMS, CXXC4, ANGPT1, NT5C3A, DUSP6, CENATAC, NTF3, TRIM10, H2BW1, EDN1, CUTC, CDK7, LAMTOR4, RCL1, CADM1, PABIR1, ZYX, GPR119, LIMK2, CDR2, MUSTN1, CCND3, METAP1D, RGMA, RGS3, CCAR1, PCF11, FGFR1, DDR1, CARHSP1, ARHGAP31, G6PC2, ZNF664, RNPS1, RGS20, PARM1, LMX1B, CYBB, CAMK1G, FBRS, NARS1, CD8B, PF4V1, MRPS18C, PNCK, PTGER3, STAM2, MAP3K12, RBCK1, ACOT2, HAUS8, GABRA2, ATAD2, CFAP90, PPM1D, IL1RN, ETV4, ATP6V1G3, PIK3R2, TMEM44, PTPN4, MCM6, PTPRK, PRPSAP1, ITGA5, MID1, PASK, SAMD12, FRMPD4, SSX4, FAM9B, HMGN1, GRK6, FMNL2, CSNK1G2, FYCO1, PUS7L, VMP1, CHEK2, SGTA, MAP3K6, BZW2, MCM3AP, HP1BP3, PRKAB2, SPAG5, EYA3, GRIN2B, CDC25C, HGS, DYRK1B, RYBP, TIMP1, G3BP1, PDE6G, ST18, RCBTB2, MGAT2, NCOA3, UBE2S, CYTH2, BIN1, RBPJ, PPP1CC, RUFY4, HIF1A, CSNK2A1, TTK, MYBPHL, HMX2, CCDC14, AGFG1, LHX6, TTC8, TNK2, ST7, THY1, ILKAP, UBE2Q2, S100A6, C6, AHCY, MPDU1, EIF4E, TPX2, YPEL2, SAMD7, DDX39A, CDK10, ATF2, MSH2, LPAR3, FZR1, BAIAP3, OLR1, SHMT2, AGPAT5, ZNF24, SSH2, MAT1A, AQP9, TRAIP, SMCO3, TNFSF11, TUBA1A, PLCD1, GAK, MAP2K2, TNFRSF25, SAP130, LAMC2, ACP5, MAD2L1, NIPAL2, MTNR1A, FBXL20, PPP6R3, RPL27A, NIPSNAP3A, RBBP8, ULK4, EPHA8, ESD, ETNK1, CD24, C1QBP, PRORP, ATP8A1, DHX8, NEDD9, ARL4A, RND3, GNA15, CELA2B, PTP4A3, PBK, POLR3K, PRELID3A, MTMR4, MAP6, DUSP11, SHCBP1, CDCA7, MRPL19, ITGAM, SLC28A1, SMARCB1, ITSN1, VPS37A, SRSF5, ANP32B, RPL36, FBXO5, GPBP1, DYRK2, ZIC3, ZNF207, ZBTB20, KLF9, AIFM1, MRPS11, CLMP, SYT11, SIAH1, ARPC1B, JAG1, RNF130, INSIG2, TSLIG3C, MARK3, PPEF1, RASSF2, FAM120A, CCDC90B, YIPF1, POM121C, RBM15, CALR, CKAP5, RRN3, MAP3K20, RAB5A, SOAT1, PTPN2, KRTAP12-2, RPL13, IFNB1, EFNB2, ILK, CDK9, ULBP3, MORN2, PIK3CA, CDC42SE1, LYAR, CLK4, TRIP13, NDC80, PAK4, CHMP4A, ANKRD40, H2AX, SKP2, OTOGL, EDDM3A, CNOT8, NTRK2, FNBP4, UNG, EBI3, TAF9, TFAP2A, FANCA, TGFBI, CACNA2D2, INTS13, AOC3, LST1, IRAK4, HMGN3, TNS1, CLK1, RIDA, OPN4, ALPK1, ZNF486, THPO, GSK3B, GASK1B, TSG101, RNF141, ABI3, CDK6, FKBP4, HSPA8, PHTF1, MCM3, LYZL1, MAPKBP1, CBX5, CDKN2D, PTK2, DUSP4, ZNF655, ZEB1, NPFFR2, PPP1CA, CDC20, TNS3, USP53, CAMK2B, OR8B8, SATL1, ZRSR2, CFAP298, CGAS, ACP3, CENPQ, DEPDC1, CTNND1, NNMT, THG1L, LMNB1, RASSF1, KIF25, PPP2R2A, WSB1, FAM9A, GOT1, SNORC, RRP7A, SOAT2, TRMT2A, AP1M1, ANGPT2, ZPBP, PRKCB, EIF4EBP1, PDP2, U2AF2, F7, HEPACAM, CDK8, MAPK11, CPNE3, DYRK4, KLKB1, UACA, SMIM21, MRE11, NFU1, LCMT1, SF3B3, SPANXD, FAM186B, SHISA2, MRPS2, CTSD, RPS2, RSPH6A, CPA3, DCLK2, NUP160, TLR2, ZNF396, CSGALNACT2, ADGRG1, RAB27B, EDIL3, RNF138, PWP1, ACVR2A, TOB2, MPPED2, TARDBP, FOXP1, QSOX1, ASPH, ZNF165, FCN1, EGR3, KRTAP9-4, MKNK2, ACOT8, HSD17B11, CSRNP1, DNAH6, SV2B, ASZ1, RASGEF1A, CNOT10, ARHGEF39, SRSF7, PRKCH, FKBP1A, STK10, KATNBL1, LRRTM2, DLGAP5, NEDD4L, CHMP4B, ZNF587, P4HA3, FABP1, CNPY1, GALK2, HCFC1, SYT5, CEP55, RAD51C, GLDN, TUBD1, ANXA5, SMAD4, CXCL14, NDUFC2, VRK3

Column: pone.0020057.s005.xlsx-STable_1-Unnamed_3
Caption: proliferation [26] and/or protein phosphorylation [27], [28], as well as 670 randomly selected clones (**Table S1**)  Primary screen analysis. (XLSX)  Click here for additional data file
Genes (1702): ZRSR2, JADE2, HMX2, CDR2, CAMK1D, ATP1B4, PLEKHN1, RIF1, TTC14, UBQLN1, SGK3, TNFSF11, PDIK1L, GABRA2, ALPL, SLC12A6, EDIL3, CAMK2D, FASTKD1, TGM2, EPHA10, DEFB121, EDDM3A, PGRMC1, MRPS18B, ENTPD5, EIF2AK4, RPS6KA1, OPN3, PF4V1, LXN, GIP, P4HA3, TLCD4, AAK1, ASPH, TPSB2, TIPE1, SMIM21, KRT6C, S100A11, DR1, LASP1, CDC20, PTPN6, CDK17, IRAK1, SEMA4F, MOB3A, TNS1, TAC4, ADAMTS1, TRIM32, NDC80, TNF, KRAS, GRAMD2B, PSMC4, TAF9, FAM9A, OPN4, GNB1, RNF32, PCNA, DLGAP5, NUSAP1, PTPN2, SNX18, IDO1, MAP3K3, ACOT2, WDR62, EPHB4, TMEM44, ANLN, FABP1, RBL1, IER2, DUSP11, CXCL14, MRPL20, GRK6, PRKAA1, UBR7, FOXC2, H2BC5, PCED1A, CYBB, PNMA8A, STK32B, TSC22D1, SLAMF1, JUNB, LELP1, APEX2, DGAT2, TMEM106B, LCE2D, MSN, GRK3, CSF2RA, RAB9A, KRT77, YY1, CDKN3, CKS1B, PASK, RNASE4, LAMC1, DCLK2, E2F2, MLLT6, HOXD10, DAOA, TP53TG3, PXT1, PAK1IP1, TYROBP, CXXC4, CNN2, COX8C, ABI3, TRIM37, CSNK2A2, TLK1, MYT1, COPS2, PLCXD1, BUB1B, CFLAR, GMFB, DUSP15, CAMKK1, PPP1R1A, VEGFB, EGR1, PSRC1, CASP2, ILKAP, PCLAF, ATP6V1B2, MARCKS, MPHOSPH9, IRAK1BP1, PSEN1, CHD2, AP3D1, TOB2, TTBK2, CDC42SE1, TP73, DPYSL3, SCYL1, CEBPG, ANGPT2, WDR6, ZNF587, GALNT3, LMNA, AQP12B, HGSNAT, NUP50, CORT, ABCF3, APMAP, CALR, TRIP13, IGF2, URB2, MOS, SNRPC, MAPK6, CDC42EP4, ANXA4, EXO1, LYPD1, PDXK, SDC1, ILF2, PPP2CB, ZNF248, TSSK3, C4BPB, RPS2, LRRTM3, LRRTM2, FAM110A, VCL, SLC6A6, STK16, AHCY, TSLIG3C, ARSJ, PGK1, RNPEPL1, TREX1, CAPN3, PIM1, PIN1, CALD1, EEF2K, GDNF, USP53, GUCY1A1, TMEM132B, TIGIT, TRHR, PKN2, RET, SMTN, CDK2, UACA, PATE1, FIP1L1, PTPN22, SLC24A5, MTMR6, CLK1, MRPS18C, RNF141, KCTD16, CCND2, CCDC90B, TECTB, BTLA, HSPA8, TNFRSF1A, PSMG3, VPS25, SPIRE1, F7, RBP1, CCDC14, AGPAT3, POM121C, CHEK2, TOMM34, CNDP2, ATP6V1E1, AXL, ORC1, FNBP4, C16orf86, ODF2, PTPN9, CYTH3, TYMS, DYRK3, AGGF1, EIF4E, CHMP4B, TEF, EBI3, CLDN1, YPEL2, CEP20, NFIC, VMP1, HGF, CBLL2, TATDN3, MAGEH1, PHTF2, POMK, SPINK7, PTP4A1, DSTN, NT5DC1, MATK, PNCK, MTMR9, RASSF2, PPP4C, MAP2K6, OGT, TTC8, RIDA, INPP5K, CTSD, HTR3D, SRC, TASOR2, ODAD4, HLX, HSPA4, TYRO3, FRS2, R3HDM2, PTPN18, STK40, DDX39A, RYBP, RFC4, AHNAK, RPL13, PPP6R3, ANP32B, TGIF1, MGARP, USPL1, RNF146, EMP1, ACVR1B, TTLL9, TSSC4, DUSP12, NFU1, TMEM140, PLK1, RWDD3, PCF11, AQP9, MYO19, PPP1CB, GHSR, ADGRB3, FCER1A, GNA15, NIPBL, SLC25A13, AKIRIN2, TIAM1, IRF4, SNRNP27, AP1M1, TAT, IRAK3, RGS2, ATM, PLCL2, STMN1, MYLK2, NID2, ELP3, PPAN, EYA3, TESK1, CNTROB, CLIP1, GABPB2, CNFN, ZAP70, NONO, ZCCHC10, DPM3, SCARB2, BUB3, APH1B, TLR2, ZNF593, CSHL1, PDIA2, CIMIP5, EYA2, BRIP1, ZNG1A, MPPED2, OTULIN, CDK2AP1, SLC29A1, METTL21C, CFD, PI15, PACSIN1, EDN1, GALK2, GINS3, OLR1, GALNT16, G6PC1, NUP35, ATXN7L3, C5, BIN1, RTL9, H4C7, PPP1CC, SMARCC1, TMPRSS11B, MTNR1A, PTPRS, PARM1, IFNA10, BLOC1S2, C21orf58, VPS37A, LY6K, AFAP1, SIK1, FBXL17, NAP1L3, SKP2, PPP1R12C, MORN4, MBD4, CENPN, PTPRU, PCK2, CCND1, AK3, ETNK1, RBPMS, MCM6, NAV1, NDFIP2, UNC13B, SLC28A1, RAB3A, SIRPA, DNAJB9, GRK5, SLBP, ASGR1, MRI1, PIMREG, DKK1, XRCC6, UBXN11, FOXB1, FBXL20, MLKL, NUF2, GABARAP, KBTBD2, ATP7B, PRKAR1A, BCL7B, SOX6, TMCO4, HCK, HSPB8, VPS72, YIPF1, ZEB1, CDK10, RICTOR, ILK, IFNAR1, PRKACG, LATS1, SMCO3, FAM9B, C1orf56, AGK, NXT2, CAMK2B, CSGALNACT2, PTPRD, SPOP, ZNF24, SHCBP1, CDC42SE2, ZYX, NCAPD2, MAPK7, UBE2D3, SPANXN4, CTCF, RNF113A, KRTAP10-11, SF3B4, PIM2, MCM5, PRR11, VTA1, LCMT1, SGK1, IFNA6, PDPK1, CAV3, G3BP1, CKS2, DKC1, NUDCD2, SYNGR4, MID1, LILRB4, ARF6, STK17B, AGPAT5, ID3, RPS6KA4, ZNF331, USP21, TARDBP, RNF126, BIRC5, CD48, STYX, IFI16, PRKCD, SLC24A1, NEDD4L, FZR1, THG1L, GAL3ST3, ZNF585A, RPAIN, RGS5, SKA3, CDK18, FADD, CYB5R2, ZNF454, PRDM7, SLC7A11, CSGALNACT1, VPS29, DUSP6, OTOP1, MORN1, NEK3, F2R, BRD8, CD33, NLRP2, FOXRED1, RRM1, PYM1, THAP12, HMGB3, ZNF655, ERBB3, NKAIN1, RBMS3, PTPN1, RRP1, ST18, MRE11, LAMC2, BLID, TMEM62, FAM186B, STAT1, RXFP3, MAP3K6, PAK2, SRSF5, STPG3, DMRT3, MARK3, CBLL1, H2BC21, UPP1, SAXO6, HEPACAM, RAB23, OR2C1, STRADB, NUDT4, ATP5MG, MKKS, SH3BGRL2, MARK4, MCM2, NCS1, KLF6, SPINK4, GRN, DDX17, SGO2, PRKCH, CWC15, TNP2, AHCYL1, TTK, HSPA2, EGLN3, JAK3, MCM3AP, SYCN, GNPDA1, GATA2, NDUFS3, RPL9, RNPC3, RSPH6A, TRIM26, RPL17, EDEM3, STC2, DDIT4, C1QBP, RPGRIP1, MAP2K3, TMEM117, CDADC1, IL1RN, CFAP298, NAT9, MAPK14, BIRC2, PMS1, SRSF7, LIG4, RRM2, SMPD1, ACD, PDCD6, RAD51AP1, MTCL1, SP2, CWF19L1, NEDD9, PDGFRA, GPR35, KLKB1, UBAP1, EYA4, AAGAB, RPL36, RBM15, FARP1, PPM1M, RSRP1, CST11, TRIM7, PPM1G, CDCA7, MED31, CCZ1, SLC31A2, GHITM, STK32C, PDK4, CSNK1G1, ITGA5, LHFPL4, SNX17, CEP70, PPP1R2, ASF1B, MTM1, REXO2, CSRNP1, PPP3CA, RNGTT, DUSP19, ST6GAL1, DYRK4, DNAH6, AP4B1, HPF1, PRKAG1, STXBP5, MAPK12, CDK7, MFAP5, LSM2, FGF10, TMEM69, SRPK2, DSCC1, RAF1, PDIA5, FOXR1, SF3A3, NT5E, OSGIN2, CDKN2D, NECAP2, RNPS1, MSH3, TNK2, COQ8A, ZNF423, MCM3, PHF3, UBA6, FBH1, OR8B8, FAM107B, GDF5, SATL1, CLMP, PPM1N, GLI3, CDK9, PTPRA, ZNF570, MRPL58, ADCY4, GCNT2, SRSF10, NDUFC2, CEP55, TUBA4A, DNAJA1, HCFC1, HOXB5, DGKE, CPPED1, TRMT2A, ZNF217, ADCK1, CPAP, POU4F3, DCAF7, CRYBA1, TRIM10, TSSK1B, TACSTD2, EXOC2, SLC25A36, TNFRSF25, POC1A, RRP7A, KRT81, POFUT4, CTNNA1, ATP6V1F, SH3GL2, CASR, GRPEL1, TLDC2, DYRK1B, FYRD1, WDR37, FLNA, PPM1B, LMAN2, NPC1L1, AOC3, TLE3, ALPK1, IFIT1, MRPL53, NEDD8, GON7, POLR1A, ARHGAP29, CUTC, SHC1, HMGCR, CUL4A, OTOGL, TNS3, SSX4, TRAIP, STK24, TPTE, FYN, PDCD1LG2, PITRM1, CCNG2, PHTF1, RAB40A, AIFM1, SINHCAF, GSK3B, TMEM218, EFHC1, CDK3, MEX3D, CLK3, GPR6, H2AB3, CCR2, FANCA, ZFP2, POLE2, SERP1, CKAP5, PPP6C, HNRNPH2, PWP1, MUSTN1, SAP130, USP6NL, RIPK2, RSRC2, B4GALT5, OPALIN, EMCN, RCBTB2, MRPL2, ZNF207, PTK2B, FRZB, MICAL2, ZNF165, ITGB3BP, CLK4, SSR3, ELOVL7, METAP1D, LRRK1, GINS2, PDK1, TMEM64, HTR5A, HSPA13, NPFFR2, BMPR2, POGLUT2, MAP3K14, MEPCE, ATP6V1G3, SLC33A1, AOX1, PCBP2, ZNF346, CLEC4F, USP44, DAB2, RPE, C2orf69, GCKR, IL1B, IL1R2, UBE2Q2, NCKAP5L, SERPINC1, ATF2, RANGAP1, DEFB104B, ACYP1, TBC1D13, PTPN4, INTS2, RRN3, PTGER3, WSB1, PTPN11, PAMR1, PKNOX1, PDE7A, COL8A1, KRTAP19-7, CMSS1, EXPH5, RIOK1, FMNL2, CNPY1, SLC2A13, ATAD2, PTPRO, FASTK, RAD51C, PGD, PRKACB, GALNT9, RGSL1, MORF4L2, RNF5, G6PC2, NFIA, TICAM2, STK31, LRP12, RAB27B, DOCK2, RUNX1T1, CENPQ, RUVBL2, MRPS2, CPT1A, TEX14, KRT40, KIF11, PPP2CA, CIMAP1A, TBCK, KRTAP9-4, CAP1, SERPINB3, PIGF, ADAM22, EXOC8, ANXA5, KMT5A, CARHSP1, CPA3, RBCK1, HIPK1, FERD3L, SHISA2, USB1, ATP8A1, NCOA3, RFPL4B, SULT1A2, ATF3, BMI1, PLK2, UBE2T, DUSP7, TMEM214, COL6A1, RCL1, ZMYM1, MGAT2, PLK3, CDKL3, LY6G6D, ARHGAP31, ARHGEF39, ACVRL1, SPAG5, ABHD10, PTS, MMAB, MAPK9, MOSMO, DIPK1B, SSC5D, ZNF652, LYAR, PDP2, EXOG, ENO3, ADH4, CDK13, CDK8, ZWINT, EPB41, MRPS6, U2AF2, PRDM10, HERC3, H2AX, CAMP, OSGIN1, RAN, MSH2, PEX11A, TEKT5, HECTD3, EPM2A, IFT56, HJURP, PTPRH, MBIP, DUSP4, TUBB4B, RPS6KA5, ZFAND5, ABL1, MRPS11, PTPRK, TTC17, CD8B, DSTYK, ASPHD2, SAP30BP, PTPMT1, KIF25, SYT5, DDR1, NAB2, SIK3, LMNB1, NUP160, NAB1, ATF4, FBXO5, TBCA, H2BC12, ALKBH1, SLC38A2, EIF4EBP2, NRGN, PABIR1, ATOX1, H2AC7, HGS, FGA, OR1D4, NDFIP1, PITPNB, IBTK, PKIG, PBK, GON4L, BMX, VARS2, TKT, EZH2, SUCLG2, PPP1CA, SOAT2, ULK4, PDP1, TROAP, CHMP4A, DUSP22, HNRNPA2B1, ANKRD40, CLK2, KRTAP12-2, IFIT2, MYBPHL, IGF1R, GGH, ENTR1, SDHD, PRC1, PARPBP, NRBP1, DKK4, PTH1R, ANKRD10, NTRK2, AGFG1, CIMIP2A, OXSR1, ZFP36, CCAR1, ARHGAP19, ZNF621, KRT19, CDK4, PIP4P2, DHFR, FBRS, SP100, CAMK4, STC1, CLCF1, ZPBP, IRAK4, LMX1B, PAK6, LRRC19, MAJIN, KATNBL1, RGS20, GNB3, PPM1K, CLEC12A, SH3BGRL, LHPP, SDCBP, ZNF664, CNP, SSX3, POU5F1, SSH2, CYTH2, BLOC1S5, PHACTR3, RAB18, AKT1, INTS7, ANKRD27, ITGAX, FRMPD4, PRKAA2, JPT1, ZIC4, GLB1, DDX43, HNRNPA3, TRIM49, MAD2L1, TSNARE1, DUSP14, IGFL2, NUP37, PTK2, FEN1, CSNK1G2, CDC27, FANCG, CDKN1A, BAIAP2, CDCA5, PIK3CA, SMARCB1, CACNA2D1, HP1BP3, TIMMDC1, ZNF281, ZNF155, CDK15, ZKSCAN1, ITGA2B, LYN, ACTN1, PKN1, COPB2, HEXB, ACP1, KCTD11, CDK5, RASGEF1A, DZIP3, HBEGF, NEK11, LSM11, SNORC, FOXM1, HSD17B11, APEX1, CBX5, VIRMA, FGFR1, H3C2, SYT11, RCAN1, RASA1, CILK1, FES, GADD45A, NAA50, CDK1, H2BW1, GTSE1, CLIC4, POGK, UBE2F, FERMT2, H3C7, CD44, ZSCAN5A, MAP3K20, TSG101, EBF3, CSNK1D, PTPN5, ESD, CYP11A1, CDK16, ETV4, GAD2, GSTT2, PYHIN1, RBMS1, PRPF4, KLF9, TXNRD1, SLC10A7, TPX2, H2BC26, CCNF, PMAIP1, TESK2, PDK2, MAP2K5, NEK2, PPP3CC, CAT, GATA1, STK10, EIF2AK1, SETD2, HSP90AA1, AKR1D1, APOA4, EPHA8, PRORP, DEPDC1, HLA-DRA, CCR1, GAS2L3, UNG, P2RY10, EGR3, TRIB2, CAMK1G, CSNK1E, LAMB1, ERCC1, DPP8, BAK1, PSAT1, SRPK1, CSNK1A1L, PRPF38A, DEFB106B, CANT1, RPS17, ZC3HC1, FAM107A, ACVR2A, TGFBI, HAUS8, SMC1B, PXK, MAP4K3, EPHA7, NUTF2, HSPD1, LARP6, TIMP2, LCE3C, ASZ1, NMB, PHKG2, BMPR1A, TIE1, LST1, NNMT, MND1, LPAR3, TLE5, TIPIN, PFKM, UBE2Z, PRAMEF5, ABHD5, GPBP1, NBAS, TSPAN14, ST7, TRIB3, TYK2, GRK2, BLK, ANTXR2, SLC25A31, ZNF285, RPL27A, ANTXR1, GDF15, NIPAL2, SPINT2, HMGB2, DBR1, LBH, OASL, CFAP90, PIK3R2, CGAS, S100A6, SLC25A14, CHRNA9, DYRK2, RUFY4, C8orf74, RAB11B, TIMP1, MAPKBP1, IL13, YES1, NCAPH, WWP2, AKAP13, MAPKAPK5, JUP, TAL2, GMNN, GAPDH, ENTREP3, ZIK1, TUBA1A, TBK1, IDH1, CDC45, BOLL, GSE1, ARAF, LBR, NPL, CYFIP2, CDCA3, ZMYND19, HDAC1, ST3GAL2, IL11, C17orf67, MAP3K7, CHST5, WNT9A, SRRM1, BBS2, SV2B, PROK2, DUSP28, MAP6, DDX5, PRIM1, PRKCI, KCNN2, SF3B3, DNM3, BUB1, INTS13, PRKCG, BRD2, IMMT, OAS3, CD79A, AOAH, NTRK3, SLC35D2, PPP2R2C, STAM2, LAMTOR4, DIAPH2, UBE3B, ADGRG1, REST, LRIG2, STRADA, GTPBP4, DUSP16, FKBP1A, RPA2, DIAPH3, C5AR1, SCAMP5, TMEM129, NCAPD3, LY6E, CNIH4, ACP3, GAK, PLK4, SNRPF, EIF4EBP1, TLK2, FCN1, ADCK2, GSTM3, ITGB2, KRTAP2-4, C2CD5, MAP2K2, HERPUD2, SMAD4, DCTN6, EPHA4, CD24, NUCKS1, CDK6, UCN, GNAL, MIA2, TAX1BP1, TAB1, RAD21, DNAJB1, SLC25A37, ZNF696, CKAP2, INSIG1, IFNB1, NDRG1, C3orf62, SRD5A1, MPDU1, PAK4, CFAP74, SYK, MAP2K7, CDC25C, SHMT2, SF1, TPD52L1, SRGN, RGS22, MAP3K12, STK33, UBXN2B, TUBB, H1-0, PRR5, DEFB134, DHX8, NTF3, MTMR4, SLC30A6, RNF138, CNOT10, NME1, SMPDL3A, HMGN1, OTULINL, RPS6KB1, LGSN, VRK3, NCOA5, IL6, ADCK5, TSSK6, MAT1A, SGTA, RBPJ, FBP2, NSDHL, ZBTB44, SLC22A14, GNA13, IL20RA, NAV2, DUSP18, POLR3K, ANGPT1, GLDN, JAG1, PDK3, LRRC8B, KLHL42, MAPK15, ULBP3, PRKAB2, CDKN1B, HIF1A, MORN2, CRK, ARL6IP1, ITSN1, TFAP2A, PHOSPHO1, FRK, COQ8B, PLIN3, PTPRN, CSNK2A1, NFE2L2, SAMD7, SNUPN, CPNE3, SLC7A8, SPEG, TRA2A, RHPN1, IFITM3, PRPSAP1, KIF2C, CHAF1B, VPS37B, PRELID3A, NRG1, TMEM134, MKNK2, GLI1, MAPK11, MEF2C, ZNF486, DDIAS, AASDHPPT, STK32A, CCND3, ANKRD45, WASHC4, CADM1, BRSK1, PPEF1, C12orf75, F10, CXorf58, SERPINB11, CNKSR2, IL17B, DUSP21, CDC42, MAPK10, PPT2, ACVR1, RPS6KA3, TK1, UBA5, CGB5, CENPU, CRIPT, COQ6, CASP5, CAMKV, ACP5, SIAH1, KLHDC9, NR3C1, NIM1K, TTC38, CDC40, CENATAC, HIPK4, NARS1, UBE2S, RIT1, CCDC102B, SYNC, PCCB, NIPSNAP3A, CDCA8, PTPN7, CDC34, RPS6KL1, DUSP3, STK4, IFFO1, RGS3, RGS9, C16orf54, SPINK13, CALM2, PDE6G, ZNF396, PAK5, CLASP1, NPM1, FRMD6, SFTPA2, ERCC6, POLR1F, ZNF827, MITF, CDC42EP1, E2F8, RHNO1, PLAUR, STAG2, G2E3, CD68, MSRB1, HMGN3, AKT2, HPGD, ZNF414, TGFBR2, CDK20, RBBP8, PPM1A, TMEM182, PPM1D, TUBD1, ZNF592, MAT2A, AHI1, DUSP10, ACVR1C, TMEM130, SOAT1, MAPKAPK3, MTMR14, RNF213, SMARCD1, BMPR1B, ALKBH3, SOD1, VN1R3, FAM120A, PTP4A3, NGF, PLA2G1B, GRAMD4, RASSF1, THPO, SNRPN, ZNF536, SH3BP5, TFF3, TIMM8A, RGMA, HACD2, CEP44, VANGL1, PPP1R18, CAPG, LHX6, AURKB, FPR1, EIF4G3, ARMC1, MPIG6B, TEDC1, PAPSS2, BCKDK, MBOAT2, IL4, DEPDC1B, UXS1, PLEKHG4, ARL4A, CNOT8, TP53RK, CSF2, MIGA1, SCN3B, MAK, DNAJB4, TDRD5, MGAT3, NF2, MATN4, RASSF8, PTPN23, GOT1, FOXP1, STK38L, ARPC1B, MRPL19, SAMD12, GRIN2B, CDKN2C, GASK1B, CDC16, STK38, ZIC3, ERH, CDC25A, RND3, EFNB2, KLF7, ZNF572, SCYL3, SLC6A12, MAP4K5, RGS4, MPPE1, LIMK2, CDX1, CASP3, INSIG2, PRKCB, NUCLEOLIN, HACD1, HNRNPF, FYCO1, QSOX1, MAPK13, BAIAP3, PTPRE, PUS7L, STK11, DBN1, SYNRG, PHF23, MEF2B, RNF130, PRR5-ARHGAP8, XPO6, CRELD1, KRTAP19-1, OR10W1, ACTB, HOMEZ, LARP1, SREK1IP1, SPANXD, TES, GSTT4, NOP56, CLN6, KPNA2, SOX14, MAS1, PANK2, PPP2R2A, ZBTB20, EPHB2, C1QTNF3, H3C10, FADS3, CACNA2D2, CELA2B, ZBTB7A, STK25, NUAK2, CTSS, RIPPLY1, STK26, MAP4K2, PLCD1, PTP4A2, CD1C, FLAD1, PYCR1, RPL13A, BTNL9, CENPA, ACOT8, NSUN2, UQCRH, FBXL15, HMG20B, SPRED2, SLC1A5, NT5C3A, SQSTM1, RDH11, HSPA1L, GPR119, SSH3, SEC24C, ATP5F1C, RPL27, CTNND1, NEK6, BZW2, PTPRB, NOLC1, ITGAM, RAB5A, GHRH, THY1, GNS, DNAJB6, PSMA7, TSKU, RFXANK, PSTPIP2, KLHDC4, MCL1, UBE2E3, HSD17B13, UBE2C, NLK, FKBP4, LYZL1

Column: pone.0020057.s007.xlsx-sTable_3-Unnamed_3
Caption: as in previous preliminary experiments. The results for all 47 genes are presented in **Tables S3**  Hit proliferation rate analysis. (XLSX)  Click here for additional data file
Genes (51): DPYSL3, SYT5, SPOP, CRK, CAPN3, CADM1, EXOC8, SGK1, APEX1, HNRNPH2, CLDN1, CDK9, ILKAP, H2BW1, MAK, HOXB5, ZWINT, BUB3, NAB2, GNB1, GNA15, SH3GL2, PPM1G, WWP2, PDK2, CLK2, CELA2B, GAPDH, CDC20, CDK2, PSTPIP2, FBXO5, RPS6KA4, PACSIN1, SETD2, SOD1, TK1, NDUFS3, DCAF7, RGS20, RBP1, DNAJA1, UBE2S, RBMS1, IRAK3, NEK6, RIT1, KRT40, ATOX1, KRT19, CYTH2

Column: pone.0020057.s007.xlsx-sTable_3-Unnamed_4
Caption: as in previous preliminary experiments. The results for all 47 genes are presented in **Tables S3**  Hit proliferation rate analysis. (XLSX)  Click here for additional data file
Genes (48): MAK, APEX1, RIT1, GAPDH, CDK9, BUB3, PDK2, SH3GL2, CRK, RPS6KA4, SOD1, NDUFS3, ATOX1, CLK2, PACSIN1, PPM1G, PSTPIP2, CAPN3, GNA15, GNB1, HOXB5, KRT19, DPYSL3, HNRNPH2, CLDN1, H2BW1, CADM1, EXOC8, SETD2, SYT5, CELA2B, KRT40, RBP1, TK1, DCAF7, RGS20, NAB2, SPOP, PIP4P2, ILKAP, NEK6, CDK2, CYTH2, WWP2, UBE2S, ZWINT, IRAK3, CDC20

Column: pone.0020057.s006.xlsx-sTable2-Unnamed_2
Caption: least one round of screening and 40 of those were hits in both rounds (**Table S2**)  Confirmation screen analysis. (XLSX)  Click here for additional data file
Genes (119): CADM1, GAL3ST3, MAP2K6, PHKG2, HMGCR, ZWINT, SHMT2, AFAP1, HOXB5, CDK9, EPB41, GAPDH, SF3A3, CLDN1, EEF2K, PDXK, CDK2, DCTN6, RIT1, TK1, UPP1, CRYBA1, SSX3, FADD, PPP2R2C, RBP1, CHAF1B, RIDA, SPOP, ZRSR2, MARK4, DPYSL3, ILKAP, RET, SSH3, PRPF4, CSNK1D, TSSK6, THAP12, VN1R3, PPM1G, ZC3HC1, HSPA2, PHF23, PCLAF, CDK20, UBE2S, NEDD8, GNB3, CELA2B, NEK6, TUBD1, ZNF331, TAF9, PRC1, PIM1, PDK2, ARHGAP19, LYN, CDR2, PRKAG1, ATOX1, DAB2, IFNA6, SOX14, DCAF7, IGF2, RGS20, PITPNB, EXO1, SYT5, TUBB, CDC45, SRPK2, MSN, TMEM218, CDC25C, BUB3, SH3BGRL2, SH3GL2, ZNF454, SETD2, DEFB121, APEX1, SERP1, PARPBP, ILF2, PRR5, RRP7A, PLEKHG4, AKT2, NUAK2, AKT1, BLK, GNB1, EXOC8, MAK, PHOSPHO1, CDC20, CDC27, IRAK3, RPS6KA5, CAPN3, SCN3B, RAB11B, PACSIN1, TLE5, TSSK3, GDF5, NDUFS3, H2BW1, SLC25A13, RRP1, GNA15, SOD1, ODAD4, HNRNPH2, KRT40, OTULIN

Column: pone.0020057.s006.xlsx-sTable2-Unnamed_3
Caption: least one round of screening and 40 of those were hits in both rounds (**Table S2**)  Confirmation screen analysis. (XLSX)  Click here for additional data file
Genes (79): IFNA6, HNRNPH2, GAL3ST3, GAPDH, CELA2B, ZRSR2, PRC1, H2BW1, SYT5, NDUFS3, PTPN5, NEK6, SF1, EEF2K, BUB3, SSH3, ATOX1, APEX1, RBP1, ADH4, IRAK3, PPM1G, PRKAG1, RAB11B, UBE2S, DIPK1B, THAP12, KRT40, CLDN1, EXOC8, SOX14, MAP3K20, CDC20, CADM1, SH3GL2, PLEKHG4, HSPA2, PDK2, HOXB5, VMP1, ZNF454, KRT19, PYCR1, HMGCR, DCAF7, SETD2, SCN3B, DPYSL3, MAK, LYN, ZWINT, ILKAP, PACSIN1, CDK2, AFAP1, PARPBP, GNA15, CRK, SH3BGRL2, SPOP, VN1R3, RGS3, ODAD4, RIT1, GABPB1, NCAPH, TLE5, PHF23, TK1, SOD1, SMAD4, SSX3, CAPN3, PHKG2, PHOSPHO1, RGS20, CDK9, GNB1, RRP7A

Column: pone.0020057.s008.xlsx-Sheet1-Symbol
Caption: preliminary experiments. The results for all 47 genes are presented in Tables S3 and **S4**  Hit cell cycle analysis. (XLSX)  Click here for additional data file
Genes (39): RGS20, HOXB5, CDC20, RBP1, TK1, SYT5, PDK2, CDK2, CLDN1, NEK6, RIT1, CELA2B, BUB3, HNRNPH2, SH3GL2, CAPN3, GNB1, UBE2S, ILKAP, KRT19, DCAF7, H2BW1, KRT40, PPM1G, IRAK3, SETD2, SOD1, CADM1, PACSIN1, ZWINT, APEX1, NAB2, CDK9, MAK, RPS6KA4, GAPDH, PSTPIP2, NDUFS3, ATOX1
